Gene lists read by software from the paper's tables and supplementary files (Rummagene). Names were converted to human gene symbols, whatever the organism studied; row order is not kept.

Genes (2010): GOT1, NXF1, SOX15, TMEM120B, SMARCA4, BTBD2, GSTZ1, DENND5A, EID2B, FGFR4, AVPI1, PAQR4, ATN1, SNX4, TECR, UBXN7, UCK1, RARS1, PROCA1, AHSP, HEMK2, TSPYL1, ZNF69, SNX30, CHCHD5, TIMM44, VWDE, VCF1, PIMREG, CNNM3, TSPAN3, SQSTM1, TET3, TPST2, F2R, BIN3, TRADD, GEN1, LAMC3, WDR73, SLC75A1, COLQ, DGLUCY, TRAF3, NUDT14, CALB1, MAPRE3, BRSK2, C1QBP, CNPY4, WBP2, DHX57, PPM1B, PEX11G, ZFHX3, DTHD1, GP9, COMMD4, PHF2, PPP1R3B, BCL2L13, PPWD1, GPR15, TSPYL4, ARL6IP4, IFI27, ZFYVE26, ACAP3, MGLL, SERGEF, FBXO25, PRSS23, KRTCAP2, SLC66A3, PLA2G15, ZNF438, GET1, ZNF765, CCDC30, DDX17, MRPL36, CHCHD3, CSTPP1, CCZ1B, LCLAT1, TMCC2, ZNF365, FAU, HAVCR2, RHOT1, DSTYK, BZW2, CORO2A, GLCE, MPPE1, SLC7A6, NUFIP2, RIC8A, STK32B, AARS2, CX3CR1, IL1R2, MAF, AGRP, ARFIP1, PPP5C, PRICKLE4, DCLK2, VSIG10, STK11, GIGYF2, OXER1, SIDT2, CUL3, AVL9, STXBP4, OPRL1, KRIT1, DRD4, CYP51A1, ING1, TRAM2, TM9SF1, HIC2, CTC1, PABPC1, MARCHF10, GALK1, MYLIP, WIPF1, LCN10, ST6GALNAC4, CACNA2D4, ADAMTS6, MOCOS, RPL31, ZNF653, ZNF343, CRKL, GUSB, SAAL1, PLSCR1, ZNF583, MED28, MTA3, IL15RA, GNB3, HSP90AB1, NKD1, SLC39A4, ZNF772, CCT8, PRMT2, PABPC4, CDH1, DNPEP, CREB3L4, RRAGD, ZMYM2, EVI2A, FAM221A, GON7, MPG, ATPAF2, FAM153A, TRAPPC13, USO1, RAD50, EFCAB5, SPTBN1, FILIP1L, PIK3R4, RXYLT1, IK, FDPS, UHRF2, CFAP70, BIVM, HNMT, MXD1, IFRD1, PCMTD1, FBXL20, ADGRE2, RPRD1A, RSRC2, TMEM214, TMA7, XPNPEP1, SEC63, SEZ6L, SF1, PRRC2B, SNRK, CSNK1G3, PKHD1L1, SOCS5, BLTP2, GAL, IRF3, EXOC4, PTPN23, SLC22A14, ERC1, NUDT9, ACTR3, C8orf82, TMSB10, CEP76, ZFP82, NOL12, CLIP3, MUC4, MAPKAPK3, ORC3, FPR3, OXSR1, UFD1, FBXL17, DNAJC2, NME3, BACH1, PPFIA4, ATG16L1, ATF1, ORM1, CYTIP, IPO8, CALML6, TGFB2, AP4S1, MVB12B, NUP88, FSCN2, KPNA4, ARL2BP, CNR1, GSTO2, QSER1, CREM, LRPPRC, CHST13, AKR1C4, PHC2, PCGF2, SUOX, VPS28, TDRD7, QNG1, LRBA, MYPOP, ORMDL1, NECAP2, WASL, H3-3B, FBN2, ZMAT5, PNO1, NGDN, MGST3, ARV1, DTWD2, ENTPD6, SPARC, ZNF844, BMPR2, PPP1R13B, IL18, JAK1, KRTAP29-1, WDR91, TMEM69, PLEKHB2, MEX3C, SIGLEC6, TSPAN9, SPATC1, MAMDC4, EIF5, DGKE, TBC1D7, MEOX1, ORM2, ID3, SPRYD4, CTTNBP2, TPRKB, B3GALNT2, FUCA1, NSD3, WIPI1, SLC25A16, TLR9, ZNF143, ACACB, RPS3, GMPPA, PTGER4, EIF4G3, SLC25A35, JHY, GALNT7, NCAPD2, ZNF3, ZNF429, SIPA1L1, PLEKHA3, NIBAN2, NFYC, HK1, CUL9, SLC25A26, SAG, RPS19, H1-0, WDR7, TJAP1, PLTP, CSNK2A2, ADAMTS10, GBA1, HARS2, DCAF12, GTF2E2, NAALAD2, EEF1AKMT2, SFRP1, HACL1, EDC4, IFNLR1, MPI, LGALS12, NT5C, TREX1, REM2, TNFRSF4, THOC3, ZBP1, PRPH2, RTN4, POLR1F, HEATR1, MCRIP2, DCK, ZNF721, PICALM, ADAMTS5, PRCC, RCBTB1, NFX1, TYMS, ACVR2B, HORMAD1, LNPK, PRR13, MTMR9, HRH4, MRPS23, STXBP5, ERCC4, ZNF493, KAT8, SFXN2, SMARCAL1, P3H4, BLMH, GATAD1, FRRS1, ZSWIM3, GPR19, SIGLEC12, TIGD5, WNT16, ETAA1, CARD9, SLC1A5, NFKB1, ACVR1B, CEP83, PASK, ANKLE2, CEP162, PTCD2, PRPF39, ARSG, OMA1, EPRS1, TCF4, UNC5B, GMFB, HEATR6, GRK5, CATSPER1, NLN, MARCHF2, NFATC1, KCTD7, TMEM106B, EBAG9, HAAO, NRN1, SH2D3C, VPS16, RHOQ, DIABLO, GPR137, C21orf58, TMEM92, BYSL, RUFY2, TRIM59, KPNA1, TNIP3, ZBTB43, TMEM81, ADCY3, MTX3, PATJ, TBPL1, DNAJB4, GRM2, TEX101, MAX, SPIDR, APH1B, ANO9, MICALL1, TMED7, GTF3C6, ZNF786, AKAP9, SHTN1, DPYSL4, KLHL18, TMEM184A, SELENBP1, TDRD9, ARFGAP1, HMGN2, ZKSCAN5, HIP1, GNA12, CORO1B, STARD4, ZNF398, CNFN, MMP9, PTRH1, GRTP1, C14orf93, SYT17, ACTB, NECTIN1, DKK3, BACH2, OLFML2B, NCKAP5L, INTS10, UBAP2L, EFCAB12, SFI1, CENPT, SLC35F6, ZNF346, ATF7IP, NDC1, ZNF189, ABI3, PPHLN1, STX16, GAA, RELL2, TPM3, PDLIM7, ARVCF, CILP, TPBG, ADO, MRPS6, SIDT1, TMEM237, BRD3OS, ZNF24, ZSWIM1, CCNL1, NRBP2, LAMA5, PPP2R3C, ARID4A, SERTAD3, GSR, MC1R, RNF145, ALDH3A2, ACADVL, DDRGK1, HKDC1, LRRFIP2, DNAJB12, HELB, HOXC4, LIMD2, RAVER2, TATDN1, PIGF, ALDH6A1, MFF, SREBF1, PEX19, KYAT1, CCDC3, SLC7A6OS, MTERF4, PROK2, ACOT2, ST6GALNAC1, SGCE, REPS1, ARMC9, B3GNT7, MAF1, ADA, YAF2, ZCCHC8, PSMC5, GOLPH3, DPYSL2, TUSC2, PBX2, PPL, SRP14, SHQ1, STK25, JAG1, XPO7, PRMT3, COL4A4, GPAA1, RCAN3, PCDH12, ZNF835, NRROS, HSPB9, TASOR2, PBX3, RAP2A, ACOT8, MCC, SUPV3L1, SLC22A3, ATP5MK, MUL1, LSS, ATXN1L, SLC25A15, AKR1C3, ERGIC2, PCNT, RFXANK, LARP1B, GGH, ORMDL3, SALL4, NRP1, NUAK1, GIPR, PDCD2, MRPL44, MCF2L, SAR1B, PPP2R5C, CCDC88C, USP35, GSDMB, PIAS3, CD160, RNF43, ITGA9, ARL15, TTYH2, GABPB1, DTX4, TPRG1L, ERAP1, FAM234B, TRIM40, FAM114A1, DSCC1, ASAH1, LTN1, SGK1, CNP, AAMDC, CAPN1, ADCK2, LIN52, UCP2, CHD2, NUBP2, CNRIP1, NUP62, LRP8, BORCS6, TRAPPC2L, DGCR6L, CTTN, MEF2A, ABCF1, ARHGEF17, SEPSECS, DNA2, CLPTM1L, ACOX3, ZNF771, CHMP1A, ADGRD1, SHOC1, ZNF23, NOP58, RPS14, ARGLU1, MIS18BP1, RPL12, RAB27B, SIN3A, ZBTB38, COPG1, FAM219B, SOX8, C8orf58, GATAD2B, MAPK1, OPA1, NCAPH2, MICOS10, DOK1, KLHL27, KPNA5, RAB29, NOM1, NIF3L1, RECQL, SPOP, ERGIC3, DENND1C, CREB3L2, TOGARAM1, MAPK3, IRAK1BP1, SUPT3H, SPATA6L, ZDHHC6, SRF, ZNF79, CLDN9, NOP56, SPOUT1, DCTPP1, MTCH2, UBR4, ERV3-1, DAPP1, IMPACT, GAB1, SUGCT, RFTN2, GINS1, ARHGAP12, GPR157, HMGB1, DPH2, TENT5A, PMPCB, TRMT2A, NBN, AP2M1, FARP1, POLH, SHARPIN, PSMB10, CEP135, NEXN, AP2S1, ERO1B, GDPGP1, AGPS, GRN, CERS2, NAV2, USF3, ARMC6, PPTC7, TMEM259, PARP11, DTYMK, DIP2A, ARK2N, ARL17A, TBXT, GPATCH2, LY75, RNF13, BEGAIN, MBP, MAN1A1, RTN1, DHRS7B, FHDC1, MXI1, CCND2, TPGS2, POU2AF1, CCL20, MYB, AP1AR, BMAL1, MAP3K13, CATSPERE, FBXL5, CPA3, PROX2, C2orf42, POLG, OR2B6, ZBED5, PRELID3B, MAP3K8, PREP, FLT1, MED22, PRR29, KRR1, ECI2, GSTA4, ZMIZ2, MRPL15, APBB3, CLPX, PTBP2, RNFT1, COL5A1, CCDC7, TRIM56, RPL13, G6PC3, SHB, ERBB2, COX8A, PPIL3, EVC, DYNC1H1, FBXO36, PHF11, CAPG, STRIP1, ARL11, RYK, PTP4A3, DUOX1, TRAPPC3L, RNF4, SLC27A1, C1GALT1, AKR1B1, SH3BP5, FMO5, LMTK1, CIAO1, TNFAIP8, ADARB2, FAM174A, ZFP14, MAP4K2, SULF2, SNTB2, ASPSCR1, ZNF592, SSNA1, CORO6, IGFBP2, FAIM, COTL1, CTDSPL, LY9, SCYL1, ANKRD23, UBE2G1, PDHB, PPP1R17, GCH1, TFCP2L1, WDR55, POLDIP2, RBPMS2, IL24, ZNF232, CLEC3B, PSMD13, RIOK1, RNF2, KIF3C, DUSP11, TBC1D4, CLOCK, MX2, LYSMD3, ASNSD1, ASPDH, TPK1, POFUT2, C17orf67, NUP58, S100B, STK24, NEU1, ARID2, MACROH2A2, PITPNA, UTRN, FNBP1, PDE7B, MVK, SBF1, KCNA6, RPA3, FBXO38, EMC10, MTHFS, CAPS, PAFAH1B3, HECA, FYCO1, RABGAP1L, XRN1, UBC, HDAC11, SPECC1L, PFN2, DIP2B, FAM168B, FMNL3, HAS3, PRKG1, TSEN34, LTBP4, SNW1, SETD1A, RMP24, PRAG1, HEBP1, PTDSS2, ITGA1, USP36, TRMT1L, RGMB, SLC25A45, ESYT2, MAP3K20, RPS6KB2, APOBEC3G, CHRAC1, PRKCD, APBB2, MFSD12, RPS18, ISG20L2, GDAP1, HSPBP1, GREP1, MPO, DGKD, ZNF704, COPS7A, ZSCAN21, VPS37D, ZZZ3, SUSD2, GPBP1, ENOSF1, PLEKHH2, BCL2L1, SLC19A1, PARN, CCR1, ZC3H4, TAF4B, MPC1, PCDHGB6, CDH2, CCDC13, MLLT6, SKAP1, DLL1, CEP63, SELENOT, LYRM9, NPPA, RPS6KB1, MAP3K1, NEDD1, GPR160, ACRBP, SUCLA2, GALC, MRPL24, ANKRD13A, NDC80, EPHA1, PURB, MINK1, ARF1, SLC26A6, ZNF263, CBL, POGZ, TMEM121B, ZNF800, MRPS14, CCDC9, HDAC3, COL4A2, LAMTOR2, TARP, CAPN11, RMP64, BCKDHB, SLC6A12, CBLB, PDIA6, P2RY2, BANF1, EEF1G, RNF19A, AKT2, SUCNR1, ECD, JARID2, WDR25, KIFC2, ALDOB, DNAJB13, TPM1, YARS2, DIPK1A, TMEM70, MXRA7, CCL28, DGUOK, ASF1A, PARD3, VPS53, OCIAD2, ZNF43, ZNF77, CTLA4, YY1AP1, MRPL51, SRSF4, CXXC5, CLP1, SF3B1, EPN1, CCAR2, DRC5, ACOT1, COL17A1, KIAA1191, DBNDD1, NDUFB3, BRD9, PSMD1, USP14, AGER, APBA1, KRI1, APRT, SDF4, C19orf47, ECT2L, FOXK1, RTRAF, SMPD2, RAN, HYKK, FSTL1, GUCY2C, ZEB1, TMEM268, ATXN10, ZSCAN22, ZMAT2, TNRC6C, ZNF784, IFT74, SLC1A4, TYMP, CD8A, ANP32B, KCNMB1, PNPLA2, ELP1, SEMA4D, LRRC4B, TRIM8, RHEB, AASDH, SIRPA, QSOX2, PRDX3, MYADM, TNFAIP2, METTL15, TBC1D10C, APH1A, SART1, DENND6B, MYO1C, POLR3D, ABCF2, FANCM, OGFOD2, EPB41L2, DGCR8, FLI1, HARS1, LZIC, PRSS57, GSK3B, SRD5A3, IGHMBP2, CASP8AP2, XYLT2, GPA33, BAG4, SAP18, HIBCH, ATP6V1C2, IFT140, KLHL9, CA11, EVI2B, PRR14, KLHL36, MAST2, CNPY2, UTP6, CD70, MLH1, LLPH, ZNF460, NOL8, GP5, C6orf163, SMARCD1, CLIC4, EDEM3, ANTXR2, FBXL15, SIK1, DNAI2, ARRDC4, ZHX2, TIA1, RPS6KA5, MPND, IFNGR2, HPGD, STK35, SNPH, HSPD1, SLC4A7, MAP4K1, RBMS1, TRIOBP, FAM111A, IFI16, IRF2BP2, GTF2A1, PYCR3, PPP1R16A, SRGAP3, AGL, CTNS, ANKRD17, TAX1BP1, NDUFAF2, MVP, TGFB3, LAP3, LMAN2, TTC9C, OPA3, ZSCAN12, ADORA3, ABCA10, PCSK6, EXD2, NRARP, HMG20A, TMEM131L, WDR48, NBPF1, TPSAB1, CYP2C8, ZNF584, STIM1, DBN1, SLCO5A1, BNIP1, MIOS, LAG3, IRF4, TEDC1, TCF7L2, NUP50, MLX, LGALS9, MYO1H, GEMIN6, LRIG1, TCF3, RRM2, MPRIP, KIF13A, LCN12, RPS3A, G3BP2, RAB34, PRICKLE1, PPARGC1A, SEC14L4, BIRC7, GNAQ, GRB2, WRAP73, TES, MTX1, MAD2L1BP, TGM3, OSGIN2, ACAD9, CCDC24, RHBDL1, SARS2, ZNF664, THEMIS, KHK, EPHB1, EAPP, PTTG1IP, RRP7A, NDUFC1, RBBP4, DNAJC9, ZNF208, ANO10, RAB10, EVC2, EXOSC7, PNMA8A, ASXL2, WWC1, PEX16, CPT1B, PHAF1, ANKRD65, SDC2, BRD3, TMEM225B, NELFCD, SENP1, PTEN, SPPL3, FAM120A, ZBTB10, SETD3, SAMD8, ZNF626, CLIC3, RASAL2, CABP1, SMIM29, SH3BP1, EIF2A, AKAP7, MAFB, SCNM1, FNIP2, RNF166, ZNF410, TP53, GSTO1, POC1B, ANO6, STAMBPL1, XRCC1, CCND3, DYNLT1, GLS, NMT2, DNAJC10, MCL1, SOWAHC, GAPDH, PTGR3, VWA8, RBM38, CNR2, STX4, TTC13, KCNH3, TLR10, PITHD1, CCL4L2, CTBS, UBE2F, KCNK17, PDZD8, FCER1A, SRR, B3GNT9, NR1I2, TNFRSF10A, ICA1, DENND10, ARID4B, SHISA5, P4HA1, NCOA6, YIPF3, FBXW8, MPDU1, VAMP5, RPP40, SPIRE2, SH3YL1, OMG, LSG1, UGT2B17, CABLES2, NAT14, IL10RA, CAMK2N1, MERTK, NAGK, GPM6A, NUF2, LDHB, TSPAN32, SLCO3A1, DUSP5, DCTN1, MCRS1, PCNP, MAP2, TBXAS1, UGP2, MINDY2, PHF10, PHACTR2, ARL6IP1, TSHZ2, APAF1, UTP4, SPAG9, C18orf32, TXNL4B, MTMR11, WDR70, CFL2, NOA1, UBALD1, SP110, HHEX, MYH10, RALGPS2, HAUS8, TUFM, NBAS, UQCRH, NENF, SAMD9L, PLCB2, SEPTIN11, EVI5, FBP1, PLAGL2, DEF8, CHD9, SOX13, ING4, SLC51A, HBZ, CD46, ERRFI1, TANK, SLC4A5, IFITM10, OSBPL6, MAU2, CYRIA, RAPGEF1, RNF212, ITSN1, TSC22D4, UBTD1, FANCD2, TESK2, SULT1A4, RIMS3, CCDC92, COMTD1, CD86, C10orf88, BEND4, LINGO4, ZSWIM4, USP22, KLHL7, GEMIN7, MCM6, KREMEN2, ZYX, RNF44, SACK1A, THBS3, CDC42SE2, CARS1, MAP2K5, ERAP2, ZFAND2B, ENO4, CFAP20, DENR, MRPS16, RARS2, E2F2, FAT4, PMS2, MRPL41, MINDY3, CCDC126, RNMT, RAB33B, SNX2, GBA2, SESN2, NIFK, BNIP2, GRK6, VKORC1L1, ANKRD10, ITPR1, ALPK1, TTC34, ZDHHC5, RAB36, TSEN15, VIRMA, SEC14L3, CLCN3, MSH6, BIN1, CNOT1, RAC1, ZNF585A, H2AX, RBMS2, LGR6, ZNF544, CNOT4, RBP7, SERHL2, DNTTIP1, ABHD3, SPHK2, CEP250, WFIKKN1, IQSEC3, WNT11, ITGB1, TSGA10IP, SNX7, POLDIP3, PHF14, JMJD1C, TP63, PRRC1, GLI3, ZNF667, NANOS1, SLC25A23, COX5A, WDR81, MRPS33, PTPRA, PLEKHB1, CDK2, CNN2, ATP6V0E1, ADD2, SRP19, MAEA, SYN2, DCAF16, IKZF3, NF1, UBAC2, SLC35G5, HMCES, CCDC85B, TUBB6, TRANK1, TTC32, AKR1C8, HEATR5A, SH2D4A, ERCC8, NSUN6, C19orf12, DCTD, CEMIP2, IQSEC1, TMX2, PREPL, NPC2, KIAA1328, P3H1, NRIP3, EIF3CL, TRNP1, CLTA, DOK2, DYNC1LI1, TBP, KHDC1, CAND2, CD83, IRGM, VEGFA, GJB6, RIOK2, CCDC117, OSBP2, SLC2A4, IFT38, SSC5D, GAB2, MRPL21, ARHGAP39, ATP9B, ATP2C1, SCLY, PLXDC2, CEP44, FAHD1, GPR75, CRPPA, TNFRSF17, IL10, AQP9, SHROOM1, ALOX5, MYO15A, PAQR5, CBX6, MRM2, CYTL1, MED4, UBXN2A, SERPING1, TRIP10, RANBP1, ZDHHC11, MBD5, PI4KA, SERPINF2, ZNF805, U2AF2, SRSF10, PGAP1, RNF144B, SNX10, CPNE3, CARD19, ASCL2, MYO1B, POLR1C, FUBP3, UBE2E3, CAVIN2, CNIH1, THAP3, ABRACL, ANKS6, RSPO4, PKNOX1, IGFALS, MIB1, SUZ12, ZSCAN16, SULT1A1, WDR11, ARL6IP6, TSEN2, PXDN, EML3, SLC12A7, SERP1, CTNNBL1, KCNS1, TMEM14C, UBXN4, MRPL52, RUFY3, STX1A, TAP1, CDKN2D, TSPOAP1, SLC33A2, EPS8L2, TYSND1, IGF1R, STN1, NCOR2, TAF1B, FBXL16, PARK7, JOSD2, ZNF354C, FAM3C, IFIT5, MASP2, TNNC1, ARHGEF12, HNRNPH3, E2F3, ZNF500, GALM, YPEL1, TMBIM6, TMEM40, PAGR1, RGS14, DCP2, TEX261, SETDB2, TRIM44, SLC39A8, SUFU, CPQ, SERPINB6, HES6, EIF2B5, TAGLN, PIF1, TBCD, DET1, ELF2, ISM1, CBY1, HPS1, CEP85L, MTDH, CCM2, TOB1, ATP8B3, TIAL1, RASGRP3, ZNF594, IFI30, PDRG1, GID4, NET1, ZNF785, TRMT5, RASL10A, SCNN1D, NCF1, TFG, TRIM46, NACAD, PAXX, ANKRD24, WDR36, MOB1B, CSRNP1, MIER2, PRKAR1B, NME8, LRRC70, LYG1, LYNX1, FSTL3, ZNF19, CBFA2T3, ADD3, XRCC5, PWWP2A, ZDHHC3, GLB1, AASS, TMEM178B, PNRC2, FEM1C, FLII, PTPRCAP, ZNF76, MICU1, SGCA, KLHL12, TNRC6B, UTP18, ZBTB9, HVCN1, CREB3, TMCO6, CAPS2, RETREG2, CD164, ST3GAL5, SPATA2L, SEPTIN10, FUZ, RAB4A, RANBP3, SLC47A1, LPP, EEIG1, ECE1, RAB3A, HAVCR1, ENDOG, ALOX12, LILRB2, SCAMP2, PPP1R21, SPG7, GRPEL2, CGGBP1, LRRC46, CRYL1, MBOAT7, SPATA18, MOV10, ACP1, NIN, FAM149B1, PSTK, THUMPD1, HECTD2, ZNF280D, GCNT2, ATG16L2, ZDHHC18, DENND2C, CITED2, OXTR, BOP1, CCDC157, DICER1, AHI1, ARRB2, ATP5MC3, PP2D1, ZNFX1, EIF4E2, CAP1, ARL5B, MSL1, EXD3, AGFG1, RAB3IP, GNG10, NEMP2, BRAF, GOLGA4, TTC39C, SGSH, RGS12, PARP10, CPSF7, NEK10, NDST2, PTGDS, DGKQ, TLE5, INTS11, ANKRD22, MTRF1L, DFFB, TBC1D13, CHFR, CAB39, CORT, TMC6, RAPGEF6, PSMC2, RO60, CYB561, SF3B2, MESP1, YBEY, OVCH1, COMMD10, GTF3C4, CUL7, BLOC1S5, AQP10, TTPAL, WDR5B, ZFP36L2, KRCC1, ZBED3, ZNF461, CDRT15, SFR1, CHD7, NRP2, FLYWCH1, WDR20, PIGN, TIGAR, AXIN2, DNM2, PLD6, CD79B, POLA2, COPRS, TMEM263, PIGP, NOC3L, BIK, SSBP4, UQCC5, ST7L, RAB18, CDC16, IFFO1, LINGO2, ZBTB40, KIF2A, VAPA, NUDCD3, CLIP1, VSIG2, RGS18, HNRNPUL2, MCM8, PITPNM2, XPO5, AP4E1, RNF112, NOS2, ZNF470, WDPCP, TMEM14A, FRS3, RGS9, BICD2, TPRN, EEA1, MKKS, NUDT13, PCGF6, GTF2B, C16orf86, PNPO, ACSM1, KCTD13, RASGRF2, CEP85, PSME4, NAPRT, CDAN1, TRPC6, ITGAL, CFAP58, GRAP, CPPED1, MCPH1, AKIRIN2, DENND5B, DYRK1B, ANAPC13, CENPK, COMMD2, NDUFAF1, RPS13, DLGAP4, UCK2, PPFIA1, IDUA, TFAM, CYC1, HSP90AA1, PEBP1, NDFIP1, ABI3BP, ZFP62, FBXL12, MSRB2, SH3RF3, SBNO1, PIGC, RPAP2, LTV1, TTLL9, RBBP8, FUOM, KLHL24, HPD, CAB39L, AGBL5, GLG1, LZTR1, C11orf24, VPS50, AP1G1, CUEDC1, XKR6, NEIL2, SCIMP, GHITM, RERE, RBM39, POLR2D, GSTP1, DDX5, ZNF384, CFAP97, UBA7, PTGES3, KCNK7, SARDH, ITGA6, RAD21, MT1H, WBP11, ICAM1, ERCC3, FDX1, SPTLC1, LNPEP, TRPS1, PADI4, ICAM4, PABPC1L, ZNF282, NPIPB7, TMX4, SUCO, MUTYH, ZNF71, P2RY14, FAM171A1, RRP36, ID2, PLXND1, TIMELESS, MOB2, EIPR1, EMILIN2, GNAI3, CLDN12, PLK2, FMO4, ICE1, CCSAP, IFIT1B, YTHDC2, LRFN4, RELCH, SOX7, EHHADH, TXNDC17, TAB2, MUC1, CYB5A, ABLIM1, AIM2, ERMN, SLC25A4, SGMS2, RC3H1, EME2, TTC19, ZNF524, IDH3B, SERINC1, TLR1, MAPK7, RTKN, LTAP1, PPCDC, ARMC3, NDUFB2, SEC24B, ZNF738, CRELD1, RPS5, NAB2, PPP2R2D, NDE1, MOCS1, VPS35L, ZNF654, KDM4B, TRIM11, SEPTIN9, ADARB1, TNFSF10, SCML4, CTNNB1, PPIE, GJA4, MOK, POMT1, CCDC78, BID, MTX2, TSKS, BRI3BP, ACSM3, LSMEM1, IRS1, SUSD6, TBC1D9B, C6orf120, WDR4, ZNF443, RHOC, ASCC3, TNFSF4, MMS19, SLC22A23, GGPS1, DAB1, CACNB2, ULK3, GIT2, DMAP1, RFX2, ABI1, STAT1, HMGCS1, PHIP, MRPS31, RDH11, UBE2D1, MEA1, FITM2, FZD8, NREP, GPC1, PRIM2, TNNC2, PNPLA7, TMEM179B, SLU7, CD9, AKIRIN1, SUGP2, PRXL2A, ZNF75A, AKAP11, FKTN, SCMH1, FARSB, KIF24, PWWP2B, KIF1B, GCC2, CPTP, NUDC, LRRC37A2, TUBA1A, DOCK9, ARHGEF7, TIMM29, FBXO9, BAG3, YWHAH, ARNT, CMIP, RNF185, PFDN1, TARBP1, CBR1, TXNDC5, ZNF652, CEND1, PIP4K2B, ZBTB5, CRIP3, PUF60, ARID3B, CCDC17, CLASP1, USP40, RAB11B, TRIM26, RAB5A, TXK, CLSTN3, PROSER2, PCID2, NRXN1, DSG2, LCNL1
Column: 41392_2025_2547_MOESM3_ESM.xlsx-Supplemental_Data_4-Unnamed_2

Paper: PMC12819415 (part 2 of 7)
